Paper: PMC12155287
Source: Rummagene, which extracts columns of genes from supplementary tables. Genes are given as human symbols even where the study used another organism, and not in the table's order.

Column: ijms-26-05180.nxml-Table_1-Generations
Genes (6): F3, F7, F8, ATP5PF, F5, F2
